Paper: PMC3422209
Source: Rummagene, which extracts columns of genes from supplementary tables. Genes are given as human symbols even where the study used another organism, and not in the table's order.

Column: 1748-717X-7-70.nxml--Gene_Symbol
Caption: the cell lines is not given. More precisely, among the 5 selected ECGs (Table **3**)  List of ECGs qualified as internal control genes across the cell and radiation qualitiesRPLPOUBCPSMC4PPIATBP
Genes (30): ACTB, B2M, CASC3, CDKN1A, CDKN1B, EIF2B1, ELF1, GADD45A, GAPDH, GUSB, HMBS, HPRT1, IPO8, MRPL19, MT-ATP6, PES1, PGK1, POLR2A, POP4, PPIA, PSMC4, PUM1, RPL30, RPL37A, RPLP0, RPS17, TBP, TFRC, UBC, YWHAZ

Column: 1748-717X-7-70.nxml--A431
Caption: the cell lines is not given. More precisely, among the 5 selected ECGs (Table **3**)  List of ECGs qualified as internal control genes across the cell and radiation qualitiesRPLPOUBCPSMC4PPIATBP
Genes (27): ACTB, B2M, CASC3, CDKN1A, CDKN1B, EIF2B1, ELF1, GADD45A, GAPDH, GUSB, HMBS, HPRT1, IPO8, MRPL19, MT-ATP6, PES1, POLR2A, POP4, PPIA, PSMC4, PUM1, RPL30, RPS17, TBP, TFRC, UBC, YWHAZ

Column: 1748-717X-7-70.nxml--A549
Caption: the cell lines is not given. More precisely, among the 5 selected ECGs (Table **3**)  List of ECGs qualified as internal control genes across the cell and radiation qualitiesRPLPOUBCPSMC4PPIATBP
Genes (28): ACTB, B2M, CASC3, CDKN1A, CDKN1B, EIF2B1, ELF1, GADD45A, GAPDH, GUSB, HMBS, HPRT1, IPO8, MRPL19, MT-ATP6, PES1, PGK1, POLR2A, POP4, PPIA, PSMC4, PUM1, RPL30, RPL37A, RPS17, TBP, TFRC, YWHAZ

Column: 1748-717X-7-70.nxml--BxPC3
Caption: the cell lines is not given. More precisely, among the 5 selected ECGs (Table **3**)  List of ECGs qualified as internal control genes across the cell and radiation qualitiesRPLPOUBCPSMC4PPIATBP
Genes (28): ACTB, B2M, CASC3, CDKN1A, CDKN1B, EIF2B1, ELF1, GADD45A, GAPDH, GUSB, HMBS, HPRT1, IPO8, MRPL19, MT-ATP6, PES1, PGK1, POLR2A, POP4, PPIA, PSMC4, PUM1, RPL30, RPS17, TBP, TFRC, UBC, YWHAZ
